Paper: PMC10944278
Gene lists read by software from the paper's tables and supplementary files (Rummagene). Names were converted to human gene symbols, whatever the organism studied; row order is not kept.

Column: mmc1.xlsx-Sheet1-Gene_symbol
Genes (22): FGFR2 FGFR1 DDR2 ERBB2 ERBB4 PIK3CA STK11 FBXW7 AKT1 TP53 NOTCH1 MET NRAS UGT1A1 SMAD4 CTNNB1 BRAF ALK PTEN FGFR3 KRAS EGFR
